Paper: PMC4819434
Gene lists read by software from the paper's tables and supplementary files (Rummagene). Names were converted to human gene symbols, whatever the organism studied; row order is not kept.

Column: v1.xml-Table_2-Gene
Genes (8): ALDH1A1 COMT ENG ESRRB LIN28A NOTCH1 PROM1 STAT3

Column: v1.xml-Table_3-Gene
Genes (24): ABCG2 ALDH1A1 BMI1 CD44 COMT CXCR4 ENG EPCAM ESRRB HES1 KIT KLF4 LIN28A LIN28B MYC NANOG NES NOTCH1 POU5F1B PROM1 SOX2 STAT3 THAP11 THY1
